Paper: PMC11162468
Source: Rummagene, which extracts columns of genes from supplementary tables. Genes are given as human symbols even where the study used another organism, and not in the table's order.

Column: 41467_2024_49199_MOESM1_ESM.pdf-5-Gene
Genes (24): ACTB ANP32E ARG1 CCL2 CCL22 CCL7 CCR2 CCR5 CD274 EEF1A1 IGF1 IGF2 IL13 IL1B IL4 INS KPNA2 KPNB1 MAD2L1 NOS2 SLC2A1 SLC2A3 SRSF3 TFRC
